Paper: PMC8261504 (part 37 of 183)
Source: Rummagene, which extracts columns of genes from supplementary tables. Genes are given as human symbols even where the study used another organism, and not in the table's order.

Column: ADVS-8-2101458-s013.xlsx-S_Table_8_3_GSE21032-Unnamed_60
Caption: Supporting Table 8.3  Click here for additional data file
Genes (1452): ABAT, ACAA2, ACADL, ACADS, ACADSB, ACO2, ACOT7, ACRV1, ACSL4, ACSL6, ACSM3, ACSS1, ACTL6A, ACTL6B, ADAM23, ADAM28, ADCY8, ADCY9, ADGRA2, ADGRG3, ADH1C, ADIPOQ, ADM, ADORA2A, ADRA2A, ADSL, AFAP1L2, AFP, AGA, AGBL2, AGER, AGO2, AGPAT3, AGT, AK2, AKAP13, AKR1C1, AKR1C3, AKR7A2, AKT1S1, ALCAM, ALDH1A2, ALDH2, ALDH3A2, ALDH9A1, AMHR2, ANKLE1, ANKRD1, ANO1, ANP32A, ANXA2, ANXA3, ANXA5, AOC3, AP1M2, AP2S1, AP3D1, APBB2, APC2, APLP2, APOB, APOC1, APOC2, APOD, APP, AQP3, AQP4, AQP7, AR, ARAP2, ARFGAP1, ARHGAP10, ARHGEF2, ARHGEF6, ARHGEF9, ARID3A, ARL14, ARL4C, ARL8B, ARLN, ARPC2, ARPC5L, ARSK, ASPN, ASS1, ATF5, ATF6B, ATG9B, ATL1, ATP2A2, ATP5MC1, ATP6AP1, ATP6V0C, ATP6V0D2, ATP6V1A, ATP6V1B2, ATP8B4, ATRX, AURKB, AUTS2, AZGP1, B3GALNT1, B3GNT7, B4GALT1, B4GALT6, BAG2, BAGE, BAIAP2, BBC3, BCAR3, BCL10, BCL2L2, BCL6, BCL7B, BDKRB2, BDNF, BDP1, BEST1, BET1, BEX2, BEX3, BIK, BIN1, BIRC3, BMP2, BMP4, BMP6, BNIP3, BOP1, BPI, BRCA1, BRDT, BTN3A2, BUB1, C14orf93, C17orf58, C1RL, C2CD2L, C2orf68, C3, C5, C5AR1, C5orf15, C8G, C8orf33, CA12, CACNA1S, CACNG4, CALB1, CALML3, CAMK1D, CAMK2A, CAMK2B, CAMK2D, CANX, CAPN3, CARD8, CASP8, CAV2, CAV3, CCAR1, CCDC22, CCDC88B, CCDC88C, CCDC9, CCL13, CCL28, CCN2, CCN5, CCNA1, CCNA2, CCND1, CCND2, CCNE1, CCNG2, CCNI, CCNK, CCT2, CD1B, CD22, CD247, CD34, CD36, CD4, CD40, CD44, CD48, CD58, CD6, CD69, CD79B, CD81, CD83, CD8A, CD8B, CD9, CD99, CDA, CDC20, CDC25C, CDC26, CDC42EP4, CDC45, CDC5L, CDC6, CDCA3, CDCA5, CDCA8, CDH1, CDH11, CDHR2, CDK1, CDK2AP1, CDK5R1, CDKN1A, CDKN2C, CDKN3, CDS1, CDT1, CEACAM7, CELF3, CENPA, CENPU, CEP70, CEP89, CERT1, CES2, CETP, CFAP95, CFI, CFLAR, CHAC1, CHD3, CHDH, CHKB, CHML, CHRNB1, CHST7, CKB, CKMT2, CKS2, CLDN2, CLDN23, CLEC4C, CLEC4D, CLEC5A, CLIC3, CLU, CMC2, CNN3, CNOT2, CNOT8, CNR2, COIL, COL11A1, COL25A1, COL28A1, COL4A1, COL4A5, COL5A2, COMMD3, CORO1C, COTL1, COX11, COX7A2L, CP, CPT1A, CRABP1, CRACR2A, CRAT, CREB1, CRHR2, CRISP2, CRK, CRKL, CRLF1, CRYGA, CSF2RB, CSH1, CSK, CSNK1D, CSRNP1, CSTB, CSTF3, CTBP2, CTBS, CTH, CTLA4, CTSB, CTSC, CTSD, CTSE, CTSL, CTTN, CTTNBP2, CUX1, CXADR, CXCL1, CXCL10, CXCL12, CXCL17, CXCL3, CXCL5, CXCL8, CXCR4, CYCS, CYP1A2, CYP4A22, CYP51A1, DAB2IP, DBI, DCK, DCLK1, DCTD, DDIT4, DDO, DDX39B, DEFA1, DEFB4A, DENND4A, DEPP1, DEXI, DFFA, DIDO1, DIRAS2, DLC1, DLG1, DLG5, DMPK, DMRT1, DNA2, DNAAF10, DNAJB11, DNAJB9, DNAJC4, DNASE1L1, DNER, DNM1, DNM2, DOK2, DSP, DSTN, DTL, DUSP10, DUSP2, DUSP4, DUSP6, DUSP8, DVL3, DYNAP, E2F3, E4F1, EBP, EDARADD, EDN2, EEF1B2, EEIG1, EFCAB14, EFEMP1, EGFR, EGR2, EHBP1L1, EHHADH, EID2, EIF1, EIF1AX, EIF2D, EIF2S1, EIF3B, EIF3H, EIF4A1, EIF4EBP2, ELAC1, ELF4, ELK3, ELOC, ELP5, EMC8, EME1, EMP2, ENG, ENO2, EP300, EPAS1, EPHA7, EPHX2, EPS15, ERBB3, ERCC5, ERRFI1, ERVMER34-1, ESM1, ESR1, ESYT1, ETNK1, ETS1, EVPL, EXOSC10, EXT1, EZH2, F2R, F8A1, FAAH, FABP3, FABP5, FAM111B, FAM135A, FAM171B, FAM217B, FAM32A, FAM3C, FANCA, FANCG, FANCI, FAS, FASN, FBN1, FBXL12, FBXO32, FBXW12, FCER2, FCGR2A, FCGRT, FCN1, FEN1, FEZ1, FGFR2, FGL1, FGR, FIGN, FIRRM, FKBP10, FN1, FOS, FOSL2, FOXG1, FOXM1, FOXN3, FOXO4, FOXP4, FPGS, FPR3, FRAT2, FRG1, FRMD4B, FRZB, FXR1, FYB2, FZD10, G0S2, G3BP1, GABBR2, GABRB2, GABRG2, GALNT14, GALNT18, GALNT6, GATA1, GATA2, GBP1, GCH1, GCLC, GCM2, GEM, GEMIN2, GEMIN5, GET1, GFAP, GGT5, GGTLC1, GHSR, GJB2, GLCCI1, GLI3, GLIPR1, GLRA1, GLRB, GLS2, GM2A, GMCL1, GNAI1, GNAQ, GNAS, GNB4, GNB5, GNE, GNG11, GNG3, GNRH1, GNS, GOLGA7, GOT1, GPATCH2, GPATCH4, GPCPD1, GPLD1, GPM6A, GPR137B, GPR20, GPR37, GPR6, GPT, GPX2, GPX3, GPX7, GRAP, GRB2, GREM2, GSDME, GSK3B, GTF2A1, GTF2H2, GUCY1A1, GYG2, GYPC, GYS1, H2AC25, H2AZ1, H2BC13, H2BC14, H2BC21, H3C10, H3C7, H4C11, H4C2, H4C6, HACD3, HACL2, HADH, HAP1, HBP1, HCK, HCLS1, HELLS, HERC3, HERC4, HJURP, HJV, HLA-DMA, HLA-DQA1, HLA-DQB1, HLA-DRB1, HLA-F, HLA-G, HMBS, HMG20B, HMGA1, HMGB2, HMGB3, HMGCLL1, HMGCS1, HMGXB4, HNRNPK, HNRNPL, HNRNPLL, HOXA1, HOXA5, HOXA7, HOXA9, HOXD11, HRAS, HS3ST1, HSD11B1, HSP90AA1, HSP90B1, HSPA13, HSPA1B, HSPB2, HSPD1, HSPE1, IBTK, ICAM1, ID2, IDE, IDH1, IDH3B, IDS, IER3, IFI35, IFI44L, IFI6, IFIT1, IFIT3, IFNA2, IFNA4, IFNA6, IFNG, IFNGR1, IGBP1, IGF2, IGF2BP2, IGFBP1, IGFBP2, IGFBP4, IGFBP6, IGFBP7, IGSF6, IL11, IL18R1, IL1A, IL1B, IL1RAP, IL1RN, IL24, IL2RA, IL4I1, IL4R, IL6ST, IL7R, IMPA1, INPP1, INPP5D, INPP5E, IQGAP3, IRF3, IRF9, IRGM, ISCA1, ISG20L2, ISL1, ITGA1, ITGA2, ITGAL, ITIH1, ITK, ITPA, ITPKB, ITPR1, ITPR2, JADE2, JADE3, JAGN1, JAK2, JPT1, JUN, JUNB, KANK4, KANSL1L, KCNIP3, KCNJ5, KCNS3, KDM4B, KDR, KERA, KIAA0930, KIAA1143, KIAA1755, KIF11, KIF21B, KIF4A, KIFAP3, KIFC3, KITLG, KLF1, KLF12, KLF2, KLF5, KLF6, KLHDC1, KLHL20, KLHL32, KLRC1, KRT10, KRT14, KRT20, KRT35, KRT8, LAMB1, LAMB2, LAMB3, LAMP1, LAPTM4B, LASP1, LATS2, LCLAT1, LCP1, LGALS1, LGMN, LIMA1, LIN54, LIN7C, LIPA, LIPC, LMNB2, LMO2, LMO4, LONP2, LONRF2, LOX, LPA, LPIN1, LPL, LRP1, LRP1B, LRP2, LRPAP1, LRRC2, LRRC41, LRRFIP1, LRRK2, LSM14A, LST1, LTA, LTBP1, LTO1, LYST, LYZ, M6PR, MACF1, MAD1L1, MAGEA9, MAGED1, MAMLD1, MAOA, MAP2K1, MAP2K2, MAP2K3, MAP2K6, MAP3K1, MAP3K14, MAP3K3, MAP3K5, MAP4K1, MAPK11, MAPK3, MAPK8, MAPK9, MAPRE3, MARCKS, MAST2, MASTL, MATK, MAZ, MBD3L2, MBNL2, MC3R, MCCC2, MCL1, MCM2, MCM4, MCM6, MDFI, MDFIC, MDM2, ME1, ME2, MECOM, MED7, MELK, MEOX1, MFAP4, MFGE8, MFNG, MGP, MICAL1, MICAL2, MIDEAS, MIF4GD, MKI67, MKKS, MLEC, MLLT10, MLLT3, MLPH, MLX, MLXIP, MMP10, MMP11, MOB3A, MOGAT2, MOGS, MORF4L2, MPEG1, MPHOSPH10, MRM3, MRPL27, MRPL4, MRPS34, MRS2, MS4A3, MSMO1, MSN, MT1G, MT1H, MT2A, MT3, MTA3, MTARC2, MTFR1, MTG1, MTHFD1, MTHFD1L, MTMR7, MVB12B, MYBBP1A, MYBL2, MYCT1, MYD88, MYH9, MYL10, MYOG, N4BP2L2, NAPA, NAPB, NAPG, NASP, NCAM1, NCAN, NCAPH, NCK1, NCKAP1L, NCKAP5, NCOA1, NCOR1, NDN, NDUFA3, NDUFB9, NDUFS1, NDUFV3, NECTIN4, NEDD8, NEK2, NELFE, NEU1, NEUROG1, NEXN, NFATC1, NFATC2, NFE2, NFKB1, NFKBIA, NFKBIB, NFU1, NFYA, NFYC, NGF, NHP2, NKX2-8, NLN, NLRC4, NME4, NMRK1, NMT1, NNAT, NNT, NOB1, NOL7, NOP10, NOP53, NOP56, NPBWR2, NPPC, NPTX1, NQO1, NR0B2, NR2C1, NR2F1, NR4A1, NR6A1, NRF1, NRGN, NRIP3, NRXN2, NSA2, NSG1, NT5C3A, NT5E, NTN1, NUCB2, NUCKS1, NUFIP1, NUFIP2, NUP205, NUP85, NUP93, NUPR1, NUSAP1, NXPH3, OBSCN, OCLN, OCRL, OFD1, OLFML3, OPLAH, OPN3, OR10H2, OR10J5, OR2F2, OSBPL1A, OSBPL3, OSCAR, OSMR, OSR2, OTC, OTOP1, OTX2, OXCT1, OXER1, P2RX5, P2RY14, P4HA3, P4HB, PAFAH1B1, PAGE1, PAK5, PAM, PAMR1, PAOX, PARD3, PARK7, PARP2, PATL1, PAWR, PCBP1, PCGF2, PCID2, PCK1, PCLAF, PCNA, PCNX2, PCOLCE, PCYT1B, PDE1B, PDE4C, PDE6A, PDGFA, PDGFC, PDGFD, PDLIM3, PDZK1, PEG10, PEMT, PER2, PERP, PES1, PEX11A, PFKFB3, PGD, PGF, PGPEP1, PHACTR2, PHKA1, PHKG2, PHLDA3, PIDD1, PIK3C3, PIK3CB, PIK3CG, PIK3R1, PIK3R2, PIK3R5, PIM1, PIM2, PIP5K1A, PIWIL4, PKM, PLA2G4C, PLA2G5, PLAAT3, PLAC8, PLCB1, PLCE1, PLD3, PLEKHA5, PLK1, PLK2, PLN, PLS1, PLSCR1, PLXNA1, PLXNA2, PLXNA4, PM20D2, PNOC, PNP, POLA2, POLD2, POLD3, POLDIP2, POLE2, POLG, POLG2, POLK, POLR2C, POLR2E, POLR2K, POLR2L, POM121, POM121L12, POP5, POU2AF1, PPIB, PPM1A, PPP1CA, PPP1R1B, PPP1R2, PPP1R3C, PPP2CA, PPP2CB, PPP2R1B, PPP4R3A, PRC1, PRDM2, PREX2, PRKACB, PRKCD, PRKCQ, PRKX, PROC, PROS1, PROX1, PRP4K, PRPF40A, PRPH, PRSS23, PSEN2, PSMA1, PSMA4, PSMA6, PSMB10, PSMB5, PSMB7, PSMB8, PSMC2, PSMC3, PSMC5, PSMC6, PSMD11, PSMD12, PSMD3, PSME2, PSMF1, PTBP1, PTCH1, PTEN, PTGER4, PTGES, PTK2B, PTP4A1, PTPN20, PTPN4, PTPN6, PTPN7, PTPRC, PTPRM, PTPRR, PUM1, PURG, PUS1, PYGB, QRFPR, QTGAL, QTRT2, RAB10, RAB11A, RAB2B, RAB30, RAB3GAP2, RAB3IP, RAB4A, RAB5A, RAB8B, RAD21, RAD23A, RAD51, RAD51C, RAD54L, RAF1, RAG2, RALB, RALY, RAMP2, RAN, RAP1A, RAP1GDS1, RARB, RASA4, RASGRP2, RASGRP3, RASSF2, RBBP4, RBM15B, RBMS1, RBPJ, RBX1, RCBTB2, RDH10, RECQL, RETNLB, RETSAT, REXO2, RFC3, RFC4, RGL2, RGS16, RHOA, RHOD, RHOQ, RICTOR, RILPL2, RIPK1, RNASE4, RNASE6, RND1, RNF113A, RNF145, RNF149, RNF8, RNPS1, ROBO4, RPA1, RPIA, RPL13, RPL19, RPL21, RPL23A, RPL31, RPL36AL, RPLP0, RPN2, RPS15, RPS17, RPS19, RPS27A, RPS29, RPS3A, RPS6KA2, RPS6KA6, RPS6KB1, RPS6KB2, RPS8, RPTOR, RRBP1, RRM1, RRM2, RRS1, RSL24D1, RSPO4, RUNX1T1, S100A10, S100A6, SACK1G, SACS, SALL1, SALL4, SAMD4A, SAMD9L, SAMSN1, SAP18, SAP30, SARDH, SAT1, SCAMP1, SCCPDH, SCD, SCD5, SCHIP1, SDCBP, SDHA, SDHC, SEC14L1, SEC16A, SEC61A2, SEC61B, SEC61G, SEH1L, SELENOI, SELPLG, SEMA4D, SEMA6A, SEMA6C, SERPINB1, SERPINB2, SERPINB5, SERPINE1, SERPINE2, SERPING1, SFN, SGK1, SGMS1, SGO2, SH2B2, SH2D2A, SHH, SIRPA, SIX3, SKIC3, SKP2, SLC16A2, SLC16A6, SLC1A4, SLC1A5, SLC1A6, SLC20A1, SLC22A3, SLC25A6, SLC2A11, SLC2A3, SLC31A1, SLC35A3, SLC35E3, SLC35F2, SLC37A4, SLC39A14, SLC39A4, SLC39A6, SLC43A1, SLC44A1, SLC46A3, SLC4A8, SLC5A2, SLC5A3, SLC6A6, SLC7A1, SLCO3A1, SLF2, SLITRK2, SMAD4, SMARCA1, SMARCA2, SMCO4, SMPD1, SMPDL3B, SNAI2, SNF8, SNIP1, SNX5, SOCS3, SOD2, SOS1, SOSTDC1, SP100, SPDEF, SPDL1, SPHK1, SPHK2, SPOCK3, SPP1, SPPL3, SPTLC2, SRC, SRF, SRI, SRRT, SRSF1, SRSF7, SS18, SSPN, SSR2, ST3GAL1, STAT1, STAT2, STAT5A, STAT5B, STC1, STING1, STK24, STK3, STK4, STX6, STX7, SULT1E1, SUPT3H, SUPT6H, SV2B, SVEP1, SYNJ2, SYT17, TAB2, TAF1, TAF10, TAF12, TAF1D, TAF7L, TAGLN2, TAS2R31, TBC1D15, TBC1D8, TBL1X, TBL1XR1, TBXA2R, TCEAL9, TCF7L1, TDO2, TEAD3, TENM1, TENT4B, TENT5C, TERF1, TES, TFAP2A, TFAP2B, TFB2M, TFDP1, TFPI2, TGFB2, TGFB3, TGFBR3, TGM3, THBS2, THBS3, TIFA, TIMELESS, TIMP3, TINF2, TK1, TLR2, TLR3, TLR7, TLR8, TM4SF1, TMBIM1, TMBIM6, TMCO4, TMED3, TMEM106B, TMEM106C, TMEM158, TMEM38B, TMEM40, TMEM47, TMPRSS2, TMSB10, TNFAIP2, TNFAIP3, TNFAIP8, TNFRSF14, TNNT3, TNRC6B, TOB1, TOB2, TOM1L1, TOMM40, TOP1, TOP2A, TOP6BL, TOR3A, TP53, TPI1, TPM4, TPRG1L, TPST2, TRAF1, TRAF3IP3, TRAF5, TRAF6, TRAP1, TRAPPC1, TRAPPC12, TRH, TRHDE, TRIB1, TRIB3, TRIM10, TRIM47, TSKU, TSLIG3A, TSPAN33, TSPAN5, TSPAN6, TTC3, TTK, TUBA1A, TUBA4A, TUBB3, TUBG1, TUG1, TULP3, TXK, TXN, TXNIP, TYROBP, UAP1L1, UBA3, UBA52, UBA6, UBE2C, UBE2N, UBE2T, UBXN1, UBXN2A, UCHL3, UCK1, UCP2, UGCG, UGT2A1, UGT2B15, UGT2B4, UGT2B7, ULK2, UNC5D, UPK3B, URB1, URI1, USP11, USP28, USP34, USP9X, UTP15, UTS2B, UXS1, VAMP3, VAMP8, VCAM1, VCAN, VDAC1, VDAC3, VDR, VIP, VIPR2, VMA21, VNN1, VPREB3, VPS28, VPS37B, VPS9D1, VWA5A, WDR18, WNT2, WNT4, WNT6, WNT7B, WNT9A, XPOT, XRCC3, XRCC6, XYLB, YBX1, YPEL2, YTHDF1, ZBTB10, ZC3H15, ZFAND5, ZFPM1, ZFR, ZFYVE9, ZMYM6, ZNF132, ZNF146, ZNF185, ZNF205, ZNF215, ZNF274, ZNF410, ZNF443, ZNF454, ZNF516, ZNF529, ZNF667, ZNF746, ZNF76, ZNRF3

Column: ADVS-8-2101458-s013.xlsx-S_Table_8_3_GSE21032-Unnamed_61
Caption: Supporting Table 8.3  Click here for additional data file
Genes (1423): AAK1, AANAT, ABCA3, ABCA7, ABCB4, ABHD15, ABHD4, ACACA, ACAT2, ACKR3, ACO1, ACP1, ACP5, ACTB, ACTN4, ACTR6, ADA2, ADAM12, ADAMTS12, ADAR, ADAT2, ADCY9, ADD2, ADH1A, ADIRF, ADORA3, ADRB2, AFAP1L1, AGO2, AGPAT4, AGTR1, AHNAK, AHNAK2, AK1, AK2, AKAP12, AKAP13, AKAP9, ALDH1A1, ALDH1A2, ALDH5A1, ALDH7A1, ALG3, ALX4, AMDHD1, ANAPC5, ANGPT1, ANGPTL2, ANKRD10, ANKRD39, ANKRD52, ANKRD9, ANLN, ANO1, ANP32A, ANXA11, ANXA2, ANXA6, AOC2, AP1AR, AP3M2, AP4B1, APAF1, APEX2, APOBEC3D, APOD, ARAF, ARC, AREG, ARHGAP18, ARHGAP35, ARHGDIA, ARHGEF2, ARHGEF6, ARL3, ARNT, ARRB1, ASCL1, ASF1B, ASIP, ASNS, ASPH, ATF3, ATF5, ATF6B, ATIC, ATOH8, ATP11A, ATP13A3, ATP1B1, ATP1B3, ATP2A3, ATP5MC1, ATP5MC3, ATP5MF, ATP6V1A, ATP6V1B1, ATP7A, AURKA, AXIN2, B2M, B4GALT6, BACH1, BAG1, BAP1, BATF3, BAX, BCL10, BCL2L1, BCL6, BCLAF1, BCOR, BEX3, BHLHE22, BHMT, BMAL1, BMP1, BMP2, BMP7, BMP8B, BNIP3L, BRCA2, BTG1, BTG2, BTRC, BUB1B, C11orf24, C16orf46, C1QB, C6, C9orf152, CA5A, CA9, CACNA1D, CACNA2D1, CACNB1, CACNG5, CACYBP, CAD, CALML3, CALU, CARD11, CASP2, CASP3, CASP4, CASP9, CASS4, CAVIN1, CAVIN3, CBX3, CBX5, CCBE1, CCDC127, CCDC3, CCDC86, CCL16, CCL19, CCL21, CCL3, CCL4L2, CCN1, CCNB1, CCNB1IP1, CCND1, CCND2, CCND3, CCNE1, CCNF, CCNG1, CCNG2, CCR2, CCT6A, CD109, CD2, CD24, CD244, CD248, CD2AP, CD4, CD40, CD47, CD53, CD5L, CD83, CD8B, CDC23, CDC25A, CDC42BPB, CDC42SE1, CDC6, CDC7, CDCP1, CDH1, CDH11, CDH19, CDH2, CDK1, CDK17, CDK2, CDK4, CDK6, CDKL1, CDKN1A, CDKN2A, CDKN2B, CDV3, CEACAM1, CEBPD, CELF2, CENPU, CEP152, CEP55, CEP76, CETN3, CFB, CFD, CFH, CFTR, CHAC2, CHAF1A, CHCHD10, CHCHD4, CHD9, CHEK2, CHIC2, CHMP2B, CHST1, CHST4, CIDEC, CIMIP5, CIRBP, CITED2, CKM, CKS1B, CKS2, CLCF1, CLDN1, CLDN14, CLDN17, CLEC4E, CLN8, CLPB, CLPTM1L, CLTA, CMBL, CMIP, CMTM4, CMTM7, CNN3, COASY, COBL, COBLL1, COL1A1, COL1A2, COL24A1, COL27A1, COL4A5, COL8A1, COX20, COXFA4, CP, CPA1, CPA3, CPSF4, CR2, CREB1, CREB5, CREBBP, CREG1, CREM, CRIP2, CRP, CRTC3, CSE1L, CSF1, CSF1R, CSF2RA, CSNK2A1, CSPP1, CSTF3, CTH, CTNNA2, CTNNB1, CTPS1, CTRC, CTSB, CTSH, CTSS, CTSW, CUL1, CUX1, CWC15, CXCL1, CXCL10, CXCL12, CXCL14, CXCL8, CXCR3, CXCR4, CXCR5, CYB5B, CYBA, CYCS, CYP2B6, CYP39A1, CYP3A43, CYP4F2, CYTIP, DAG1, DAP, DAXX, DAZAP2, DBF4, DBNDD1, DBT, DCBLD2, DCTN5, DCXR, DDAH1, DDR1, DDX3X, DEDD, DEFB1, DEK, DHCR7, DHRS4, DIAPH2, DISP2, DLG1, DLGAP4, DLK1, DNAJB1, DNAJB9, DNAJC6, DNAJC7, DNAJC9, DNALI1, DNMT1, DOCK1, DOCK4, DPP10, DPYSL3, DRC2, DRD1, DTNA, DUSP10, DUSP5, DUSP6, DXO, DYNC1H1, DYRK3, E2F2, E2F5, EBF1, EBF2, EBP, ECH1, ECT2, EDC3, EEF1D, EFCAB14, EIF1B, EIF3B, EIF4A1, ELF1, ELOB, ELOVL5, EMC10, EMP1, EMP3, ENDOD1, ENO2, ENPEP, ENTPD2, EPAS1, EPB41, EPB41L5, EPHA4, EPHB4, EPN3, EPS8L1, ERO1A, ERP29, ESYT2, ETS1, ETV5, ETV7, EYA1, EZR, F2RL2, FABP3, FADD, FAM168A, FAM174B, FAM20A, FAM53B, FAN1, FANCI, FAP, FAR2, FBP1, FCGRT, FCMR, FDFT1, FDX1, FER, FERMT3, FGA, FGF10, FGF18, FGF2, FGFBP1, FGFBP3, FGFR4, FGGY, FHL1, FKBP1A, FLNB, FLOT1, FLYWCH2, FMR1, FOLR1, FOS, FOXO4, FRMD6, FST, FUT2, FUT4, FXR1, FXYD5, FYB1, FYN, FYTTD1, FZD2, G0S2, GABARAPL1, GABBR1, GABRB3, GALM, GALNT12, GALP, GANAB, GAPDH, GATA1, GATA2, GATC, GBE1, GBF1, GBP1, GCG, GCH1, GCLC, GCNT3, GDI1, GEMIN2, GGA2, GINS1, GIT2, GJB3, GK, GLA, GLRA3, GM2A, GMFG, GMNN, GNA13, GNA15, GNAI1, GNAI2, GNB4, GNG4, GNG8, GNL1, GOLGA1, GOLPH3L, GP6, GPC4, GPD2, GPLD1, GPM6A, GPR87, GPX3, GRB2, GRIA1, GRIA2, GRK5, GRPEL1, GSK3B, GSN, GSS, GSTA4, GTF2A1, GTF2H3, GTF2I, H2AC8, H2AX, H2BC13, H2BC15, H2BC3, H2BC5, H2BC9, H3C14, H4C1, H4C12, H4C15, H4C3, H4C8, HAS2, HBB, HBQ1, HCK, HCN2, HDAC1, HDAC11, HDAC3, HERC5, HERPUD1, HES6, HEY2, HGFAC, HINFP, HINT1, HIPK3, HIVEP2, HKDC1, HLA-A, HLA-C, HLA-DPA1, HLA-DQA2, HLA-DQB1, HLA-DRA, HLA-DRB3, HLA-DRB4, HLCS, HMGA1, HMGB3, HMMR, HNF4A, HNF4G, HNRNPDL, HNRNPL, HNRNPM, HNRNPU, HOXA1, HOXA3, HOXB9, HOXD10, HPCAL4, HPGDS, HPRT1, HRAS, HRCT1, HSCB, HSD11B2, HSD17B10, HSF1, HSPA13, HSPA4, HSPA5, HSPA8, HSPB1, HTATIP2, HTT, ICAM2, ICOS, ID3, IDE, IDI1, IDUA, IER3, IFI16, IFI30, IFIT3, IFITM1, IFNA4, IFNA5, IFNGR1, IFRD2, IFT38, IGF1R, IGF2BP1, IGFALS, IGFBP2, IGFBP3, IGFBP4, IGFBP5, IGSF3, IL12B, IL15, IL18RAP, IL1B, IL1RAP, IL2, IL20, IL24, IL3, IL33R, IL36A, IL4R, IL6ST, ILRUN, IMPA2, ING1, ING4, INHBB, INMT, INPP5D, INPP5J, IQSEC3, IRAK4, IRF2, IRF9, IRS2, IRX4, ITGA10, ITGAV, ITGB6, ITPA, ITPR1, ITPR2, ITPR3, ITSN1, JTB, JUN, JUNB, KANK1, KATNB1, KCND1, KCNJ6, KCNJ9, KDM4C, KDR, KIF11, KIF20A, KIF21B, KIF23, KIF2C, KIF3B, KIF5C, KIR3DL3, KISS1R, KLF4, KLF6, KLF7, KLHL2, KLHL29, KLK3, KLRF1, KLRK1, KNTC1, KPNA2, KRAS, KRT34, KRT7, KRT8, KRT80, KYNU, LAMA4, LAMB2, LAMP2, LAMTOR3, LARS2, LAT2, LBR, LCK, LCN2, LCP2, LCT, LDB2, LDLRAD4, LEFTY1, LEFTY2, LEP, LEPR, LGALS1, LGALS3BP, LIMCH1, LIN28A, LMNB1, LMTK1, LNPEP, LOX, LOXL4, LPIN2, LSM2, LY6D, LY6E, LY6K, LYRM1, LYZ, MACROD1, MAD1L1, MAD2L1, MAGED2, MAL, MALT1, MAN1A2, MAN2A1, MANF, MAOB, MAP2K1, MAP2K2, MAP2K6, MAP2K7, MAP3K14, MAP3K7, MAPK10, MAPK14, MAPK8, MAPK8IP1, MAPK9, MAT1A, MATR3, MCL1, MCM5, MCM6, MCM7, MCM8, MDM4, MED11, MEP1A, MET, METTL1, MFAP3, MFF, MFN2, MGLL, MGP, MGST3, MIA, MKI67, MLH3, MLLT10, MMP11, MMP14, MMP15, MMP9, MNMIP1, MOGS, MORC2, MORN1, MPHOSPH9, MPL, MPP1, MPZL1, MPZL2, MREG, MRPL12, MRPL28, MRPS2, MRPS25, MRPS31, MSC, MSH3, MSN, MSR1, MT1G, MT2A, MTERF1, MTFR2, MTHFD2, MTRR, MTX2, MUC6, MXI1, MXRA5, MYB, MYC, MYCN, MYD88, MYDGF, MYH3, MYLK, MYO15B, MYO1B, MYO5B, MYOD1, MZB1, N4BP1, NAA30, NACC2, NASP, NCAPD2, NCF4, NCK2, NCOA1, NCOA2, NCOA6, NCOR2, NCS1, NDP, NDUFB10, NDUFC1, NDUFS2, NDUFS7, NDUFS8, NEIL3, NEK6, NEMP1, NFATC1, NFATC2, NFE2L2, NFIB, NFIL3, NFIX, NFKB1, NFKB2, NFKBIA, NIBAN3, NID2, NKX2-2, NNMT, NOP2, NOTCH1, NOXO1, NPFFR2, NPHP1, NPHS1, NPR3, NRAS, NRBF2, NSD2, NSF, NT5DC2, NTF3, NTS, NUAK1, NUCB1, NUCB2, NUCKS1, NUFIP1, NUP214, NUP98, NXPH4, OAS3, OAZ2, OCRL, ODAD1, OLR1, OPHN1, OPN3, OPTN, OR1D2, OR1L8, OR2G6, ORAI1, ORAI2, ORC4, OSBPL8, OSR1, OTOP1, OTULINL, P2RX4, P2RY10, PABPN1, PACSIN3, PADI6, PAK1, PAK2, PALB2, PALM, PAN3, PARM1, PARN, PARP11, PARP4, PC, PCBP2, PCDH19, PCDHB12, PCDHB2, PCDHB7, PCGF2, PCMT1, PCNA, PCOLCE2, PDCD4, PDE4B, PDE4C, PDGFA, PDK1, PDK4, PDLIM1, PDPK1, PERP, PFKL, PFN2, PGAM1, PGK1, PGLS, PGM3, PHF3, PHLPP1, PIGL, PIGO, PIGP, PIK3C2B, PIK3R1, PIM2, PIM3, PIP4K2B, PIP5K1A, PITX2, PIWIL1, PKDCC, PKM, PLA2G2D, PLAAT2, PLCB1, PLCB2, PLCB3, PLCG1, PLCG2, PLEK2, PLEKHA2, PLEKHA6, PLK4, PLPBP, PLPP3, PLS1, PLXDC1, PLXNA3, PMAIP1, PMP22, PMS1, PNMA8A, PNP, POC1A, PODXL2, POLD1, POLD2, POLE, POLG, POLR2B, POLR2F, POLR2L, PON2, POP1, POSTN, POU2F2, POU6F2, PPARD, PPARG, PPARGC1A, PPIG, PPIL2, PPM1D, PPM1H, PPP1R16B, PPP1R3C, PPP1R3D, PPP2R1A, PPP2R2A, PPP2R3A, PPP2R5E, PRC1, PRDX6, PRELP, PRG2, PRIM1, PRKACG, PRKAR2B, PRKCA, PRKCSH, PRKN, PRKRIP1, PRMT6, PROCR, PRSS23, PSD4, PSEN2, PSG1, PSMA5, PSMA7, PSMA8, PSMB6, PSMB8, PSMC1, PSMC2, PSMC3, PSMC4, PSMC6, PSMD1, PSMD12, PSMD13, PSMD4, PSMD6, PSMD7, PSME1, PSORS1C2, PTBP3, PTCH1, PTEN, PTGDR2, PTGDS, PTGER3, PTGS2, PTK7, PTMS, PTN, PTP4A3, PTPN1, PTPN11, PTPN12, PTPN14, PTPRCAP, PTPRE, PTPRK, PTPRO, PTS, PVALB, PVR, PWP1, PYCR1, PYCR2, PYGL, R3HDM1, RAB11B, RAB2B, RAB40B, RAB5C, RABEP1, RAC1, RACK1, RAD1, RAD18, RAD51, RAN, RANBP1, RANBP2, RAP1A, RAPGEF1, RAPGEF3, RAPGEFL1, RASA4, RASIP1, RASSF2, RASSF4, RBCK1, RBM39, RBM8A, RBP1, RBPJ, RDH11, RECQL, RELB, RETREG3, REV1, RFWD3, RFX3, RGN, RGS1, RGS17, RGS2, RGS5, RHOB, RHOBTB3, RHOH, RHOQ, RIC8A, RIMS1, RIN2, RIPOR2, RNASE3, RNF125, RNF144B, RNF169, RNF19B, RO60, ROCK1, RPA2, RPF2, RPIA, RPL10A, RPL12, RPL15, RPL22, RPL23, RPL24, RPL28, RPL32, RPL37A, RPL38, RPL4, RPLP2, RPS16, RPS27, RPS27A, RPS6KA3, RPS6KB2, RRM1, RRM2, RRP1B, RSAD2, RSF1, RTEL1, RTF2, RTN1, RUFY3, RUNDC1, RUNX1, RUNX1T1, RXRB, RYK, S100A12, S100A4, S100A9, S100P, SACK1B, SAT1, SBNO2, SCAF4, SCGB1D2, SCN1B, SCN4B, SCO2, SCX, SDC4, SDHA, SDHD, SEC13, SEC24D, SECISBP2L, SELENOI, SELENOW, SEPHS1, SFI1, SFRP2, SFRP5, SFSWAP, SGMS2, SGO2, SGPL1, SGPP1, SH3BP5, SH3RF1, SHE, SHMT1, SIDT2, SIGLEC5, SIN3A, SIRPA, SIVA1, SKP1, SLA, SLC16A3, SLC16A5, SLC17A6, SLC17A7, SLC17A9, SLC19A1, SLC1A2, SLC1A7, SLC25A10, SLC25A29, SLC25A30, SLC25A37, SLC29A2, SLC2A3, SLC2A9, SLC31A1, SLC38A1, SLC39A11, SLC39A4, SLC39A6, SLC39A8, SLC43A2, SLC44A1, SLC44A2, SLC4A11, SLC5A3, SLC5A6, SLC6A20, SLC7A1, SLC7A2, SLC7A6OS, SLC7A8, SLCO1A2, SLCO2A1, SLFN12, SMAD1, SMAD5, SMARCD3, SMC4, SMG1, SMO, SMPD2, SNAI2, SNURF, SOCS4, SOD2, SON, SOS2, SOWAHD, SOX15, SOX2, SOX4, SOX6, SPAG1, SPAG9, SPATS2, SPC24, SPHK1, SPINK2, SPINT1, SPP1, SPRR2F, SQSTM1, SRCAP, SRPRB, SRPX, SRSF1, SRSF7, SRSF9, SRY, SSNA1, SSR1, ST13, ST3GAL1, ST6GALNAC4, ST8SIA4, STAC2, STAR, STARD3, STARD8, STAT1, STAT5A, STIM2, STRADB, STX19, SULT1A2, SULT1C2, SUPT20H, SUSD4, SYPL1, TACC3, TACSTD2, TAF1A, TAF5, TAGAP, TAPBPL, TAX1BP1, TAX1BP3, TBC1D10C, TBCA, TCF21, TCF7L2, TCFL5, TCIRG1, TCOF1, TDRKH, TENM1, TENT4A, TES, TGFB2, TGFBI, TGFBR1, TGFBR2, TGIF1, TGS1, THUMPD3, TIMP2, TIMP3, TJP2, TK1, TK2, TLE1, TLE4, TLR3, TM2D2, TM7SF2, TMBIM4, TMEM120B, TMEM125, TMEM132A, TMEM158, TMEM176A, TMEM243, TMEM268, TMEM38B, TMEM43, TMEM64, TMOD3, TMPO, TMSB15B, TMT1A, TMX1, TNFAIP2, TNFAIP3, TNFAIP6, TNFRSF10B, TNFRSF21, TNFSF10, TNFSF9, TNNC2, TNNT1, TNNT2, TNPO1, TNS1, TNS3, TOMM40, TOMM70, TOP2A, TOP2B, TOP3A, TP53, TP53I11, TPD52, TPM1, TPPP3, TPR, TPSAB1, TRADD, TRAF3, TRAF6, TRAIP, TRAPPC1, TREM1, TRIB3, TRIM15, TRIM21, TRIM22, TRIM62, TRMU, TSKS, TSPAN3, TSPAN7, TTC9, TTPA, TUB, TUBA1A, TUBB, TUBGCP2, TUG1, TXN, TXN2, TXNIP, TYMS, TYROBP, UBA52, UBA7, UBE2C, UBE2D1, UBE2J2, UBE2L6, UBE2M, UBE2O, UBE2S, UBE4B, UBP1, UCHL1, UCHL3, UCK1, UCP2, UFL1, UFM1, UGT2B10, UGT2B4, UNC13B, UNC50, UNC5B, UNG, UPF2, UPF3B, UQCRQ, URI1, UTS2, VASH2, VASP, VAV1, VCAN, VDAC1, VEGFA, VEZF1, VGLL4, VOPP1, WAPL, WASF1, WBP11, WDR12, WDR4, WNK2, WNT16, WNT2B, WNT9B, WSB1, XAB2, XBP1, XPA, XRCC5, YAP1, YBX3, YKT6, YPEL5, YWHAZ, ZBED8, ZBTB10, ZBTB35, ZBTB43, ZC3H15, ZDHHC14, ZFP36L2, ZFP62, ZFX, ZKSCAN4, ZKSCAN8, ZMYND10, ZMYND8, ZNF207, ZNF211, ZNF286A, ZNF337, ZNF367, ZNF444, ZNF468, ZNF518A, ZNF595, ZNF654, ZNF703, ZNF746, ZNF821, ZNF827, ZNRD2
